Gene lists read by software from the paper's tables and supplementary files (Rummagene). Names were converted to human gene symbols, whatever the organism studied; row order is not kept.

Genes (5): COL3A1 PLOD2 LOX GAPDH COL1A1
Column: jcmm0016-0730.nxml--Unnamed_0
Caption: and collagen cross-linking enzymes lysyl-oxidase (LOX) and lysyl-hydroxylase (PLOD2) and annealing temperatures were determined (**Table 1**)  qRT-PCR-primers and annealing temperaturesCOL1A1COL3A1LOXPLOD2GAPDH

Paper: PMC3822844
